Paper: PMC5654557
Source: Rummagene, which extracts columns of genes from supplementary tables. Genes are given as human symbols even where the study used another organism, and not in the table's order.

Column: v1.xml-TABLE_1-A_Established_Causal_Gene_HCM_Large_families
Genes (9): MYL2 MYBPC3 CSRP3 MYL3 ACTC1 TNNT2 TPM1 MYH7 TNNI3

Column: v1.xml-TABLE_2-Gene
Genes (10): MYO6 GAA NPC1 PRKAG2 LAMP2 PTPN11 GLA DMPK TTR FXN
